Gene lists read by software from the paper's tables and supplementary files (Rummagene). Names were converted to human gene symbols, whatever the organism studied; row order is not kept.

Genes (8): MYH7 MYL2 MYL3 TNNT2 MYBPC3 TNNI3 ACTC1 TPM1
Column: main.nxml-Table_1-Gene

Genes (8): SCN5A RBM20 DSP TTN LMNA BAG3 DES TMEM43
Column: main.nxml-Table_2-Gene

Paper: PMC12717654
